Gene lists read by software from the paper's tables and supplementary files (Rummagene). Names were converted to human gene symbols, whatever the organism studied; row order is not kept.

Genes (156): MPIG6B SH3BGRL2 TGFB1I1 ANO6 GGTA1 NRGN SDC4 TUBB1 ZNF185 GFI1B C1orf198 TLN1 BMP6 PPBP TPST2 GUCY1B1 CDKN1A PDGFA LAMTOR1 F13A1 JAM3 CTTN SPPL3 PRUNE1 ABLIM3 AIG1 PTK2 ZC3HAV1L LY6G6F CLEC1B PDE5A PTCRA BEND2 DAB2 CD226 THBS1 LTBP1 TREML1 CCDC92 FERMT3 CLU TNFSF4 TMBIM1 ST7 CTSA VCL ZNF367 GUCY1A1 CD151 TSC22D1 MYLK RUFY1 ASAP2 ALOX12 TMEM40 H2BC21 SPX MAP3K7CL ANKRD28 SLC24A3 YWHAH MFAP3L CYB5R1 SPARC PGRMC1 ARHGAP18 LEPROT ARMCX6 ESAM SIAE GP1BA SELP H3C10 RAB37 TPM4 ITGB5 PTGS1 EHD3 ENKUR IGF2BP3 AGPAT1 STON2 MCUR1 RHOBTB1 MEIS1 PLA2G12A PDLIM1 MYL9 GNG11 TSPAN9 MMD PCYT1B TSPAN33 CDC14B USP31 HIGD1A ELOVL7 MOB1B CDK2AP1 SLC10A3 MPL FHL1 RAB27B ACRBP MAX TMEM185A MGLL GNAO1 TWSG1 SSX2IP GNAZ AKAP19 CXCL5 ARHGAP21 PARVB ARG2 ARHGAP6 TUBA4A MTURN ABCC3 PF4V1 TJP2 SLC6A4 ILK CAPN1 GRAP2 ITGA2B RSU1 CLCN3 TPM1 TTC7B GP9 CD9 PNMA1 VIL1 LIMS1 AQP10 DNM3 RNASEK PRKAR2B LGALSL CAVIN2 CMTM5 ENDOD1 SMIM3 OST4 IRAK2 CMIP RAB6B CTDSPL LAPTM4B MGAT4B ITGB3 MSRB3 GP6 PF4
Column: jciinsight-5-140380-s227.xlsx-Supp_Table_8-ILL1_Platelets
Caption: Supplemental Tables 1-22

Genes (311): XRN1 CD274 UBA7 MICB ZNF200 RNF213 CARD6 DDAH2 ACO1 BLVRA ZCCHC2 PATL2 EXOC7 MOV10 RNF31 DTX3L RAP2C TMEM140 IFI44 SASH3 NLRC5 LGALS3BP CDK17 IRF1 TRIM21 PATL1 HHEX BARD1 ZNF496 SLFN12 MYD88 H2BC21 SRBD1 H2BC17 NT5C3A TMEM268 SRGAP2C MAP2K6 BTN2A2 TASL AMBRA1 H2BC5 DHX58 SP100 IFITM1 IFI27 IFIH1 CLIC1 DYNLT1 NOD1 ADCY7 FRMD3 MICA MARCKS ANKRD22 IFIT1 ARSB SPATS2L OAS3 C3AR1 HIRA CMTR1 PSME2 TRIM5 GCH1 FBXO6 OTOF PMAIP1 HLA-A SCARB2 IFI16 GBP5 ALAS1 MOB3C TNFAIP6 RSAD2 HERC5 MX1 CHMP5 HSH2D EPSTI1 LAP3 TXNL4B H3C6 SQOR SP110 KPNB1 PSME3IP1 TNFSF10 ZNF684 MT1F LHFPL2 GBP1 PANK2 TREX1 GBP2 APOL1 IFI35 NFKBIE HLA-F ZNF230 APOL6 TRIM22 SRGAP2 BUD31 TDRD7 PSMB8 ZFYVE26 BST2 AIM2 PARP11 APOBEC3A OAS2 SERPING1 STAT2 TNFAIP3 TOR1A PARP9 TMEM60 RBM43 XAF1 H3C4 CTSD H2AC6 RHBDF2 GTPBP2 DDX60 PIK3AP1 NOD2 HERC6 KIAA0040 MT1HL1 MX2 GCNT2 TIFA TRIM56 SESTD1 PARP10 STAT1 IER2 IFI6 TYMP SPG11 UBE2J1 KIAA1958 TAP1 CSRNP1 UBE2L6 LYRM1 IFIT3 TRIM25 NEU1 ZNFX1 SNX20 FFAR2 PSMB10 PNPT1 LYSMD2 LY6E GPD2 GBP3 MYOF IFI27L2 OAS1 TIMM10 FCGR1A CEACAM1 TRIM14 DTNBP1 DHRS9 PML ZNG1F GRIPAP1 STX17 C1GALT1 CASP1 AFF1 NAPA GRAMD1B ZC3HAV1 SP140 EIF2AK2 ISG15 SPATA13 TRIM38 SHFL PHACTR2 JUP CGAS KLHDC7B TAP2 PTP4A1 DOCK4 CYSLTR1 IRF7 SIGLEC1 ARK2N PLSCR1 TNFSF13B UBASH3B PRKAG2 REC8 SLC27A3 ABCA1 IFIT2 SPTLC2 GALM ISG20 TM9SF1 IRF9 CNIH4 GNB4 RBCK1 PHF11 PARP12 HINT3 OR52K1 CCDC97 CCR1 TMOD2 MLKL MT2A CASP10 SHISA5 TBC1D8 APOL2 IFI44L RNF181 ZBP1 WSB1 ETV7 LGALS9 MED20 ETV6 MAD2L1BP USP18 ATXN7 PI4K2B CARD16 RNF185 TENT5A TOR1B PRKD2 ACOT9 GADD45B GBA1 CMC2 UNC93B1 TRANK1 NUB1 MED28 SAT1 MTF1 NMI IFIT5 OR52K2 ADAR DAPP1 PPFIBP2 LAMP3 EPHB2 TRAFD1 TMEM123 BTN3A1 PSMB9 LMNB1 IL1RN GNG5B H4C4 NTNG2 RIPK3 CMPK2 GTPBP1 HELZ2 PRKCE FANCA SAMD9L RUBCN LMO4 ELF4 NBN LMO2 FAM8A1 H1-6 TMEM62 NAGK DDX60L HNRNPLL BLZF1 GBP4 MILR1 OASL MASTL OGFR GNG5 HLA-G RTP4 AZI2 FMR1 USF1 DRAP1 USP25 RIGI ANKFY1 CYREN C14orf93 GCC1 SAMD9 LGALS9B PARP14 WDFY1
Column: jciinsight-5-140380-s227.xlsx-Supp_Table_8-ILL2_IFN_Module
Caption: Supplemental Tables 1-22

Genes (799): LATS2 PTGS2 ZNF281 HAPSTR1 MKNK1 CEBPD FNIP1 AKNA KIF27 PREX1 PRKCD PLPPR2 RTF2 ADM ABHD4 TACC3 CSF2RA ORAI2 DHRSX STARD3 USP4 ROPN1L FPR2 ADGRE5 CFP MPZL3 HIP1 CYTH4 SRGN ZNF516 DENND3 F11R FHIP1B PBX2 ACOX1 TMUB2 MAEA CXCR1 ARL3 SLC31A2 TMCC3 EXTL3 ACSL1 PLIN3 HTATIP2 FMNL1 BEST1 TANC2 VASP BCL6 GNB2 PPP1R3D UBN1 KLHL21 USP32 RHOG PIP4P2 TK2 RNF149 RALGAPA2 MAML3 CYP4F2 RIN3 ST3GAL6 TREML2 ACAA1 SMG5 FLOT1 ZYX ABAT MBP TMEM127 RAB24 IQSEC1 THOC5 EGLN1 DHTKD1 RNF144B EPS15L1 FRAT2 NADK TET2 ZNF763 MAK OSBPL2 PTAFR FGD3 FPR1 CD82 NUDT16 LITAF MME BTBD10 MMP25 FTH1 RNASEL LPCAT2 SLC37A3 PYCARD PLCG2 POR CST7 CD59 INPP5A CD300LF TLR6 KIAA0513 CA4 CHIC2 PRMT2IP SYTL3 ARHGAP9 DOK3 CINP ASAP1 FGD4 CCM2 SIGLEC9 CRISPLD2 DENND5A IFRD1 PISD EHBP1L1 KIF1B ORM1 KLHL8 SSH1 PLXNC1 SEC14L1 TSPAN2 ETS2 STYXL1 ADGRG3 PAK1 LTB4R IL1RAP SRA1 PYGL GSN NLRP12 TPST1 VDR PRDM10 SIGLEC5 IPMK AMN1 FCGR3B ADAM8 PHLPP1 AP5B1 USB1 SLC9A8 VNN1 ARRB2 FNDC3B MEGF9 PPFIA1 SLC22A4 KIF13A MYO9B LRRC25 ARID3A FUT7 REM2 NOTCH1 PILRA RASGRP4 USP19 LRRK2 MPZL2 FAM177A1 DNAAF11 FLOT2 CNTNAP3 TNFAIP2 DRC8 GCA PPIF IL1B CD63 NCF2 KCNE1 NCOA1 DUSP1 DUSP18 RARA UNC119 TLR8 APMAP NAMPT TMEM184B FBXL5 DDIT3 VNN2 SLA IL6R STAT5B ABHD5 GMIP MINDY1 CYBC1 IL1R2 NPL NPTN ANO10 AGTPBP1 KIAA0232 ABTB1 RFFL MAST3 PROK2 SORL1 SLC22A1 PPP4R1 IGF1R MCU C5AR2 CEP19 MTMR3 KREMEN1 TKT GPR160 MBOAT7 CD93 ZNF18 FCGRT TNFSF14 CASP4 CSF2RB DBNL NCOA2 RAB11FIP1 WDFY3 CTBS SAMD4B SEMA4B SIRPA DNAJB12 BTNL8 CLEC4D NDUFB3 ARG1 TCIRG1 CPQ PRRG4 ATP6V0B TLE3 CNN2 PTEN PDZD8 RNF146 TESK2 SERPINA1 TP53I11 LILRA2 NCF4 CYRIB ZDHHC18 CNTNAP3B REPS2 PIK3CD SLC49A4 NRBF2 GK OSGIN2 MAP3K20 RALB GAB2 NFKBIA NOP10 OSER1 LRG1 MGAM2 JUNB CYP4F3 PFKFB4 MYO1F LILRB3 ZNF438 SLC45A4 YIPF3 ICAM3 CDA SH3BP5L GAS7 P2RY13 SLC12A9 ANPEP WIPF2 PLEKHG3 YPEL5 NUAK2 RCOR1 RASSF2 ZFP36 E2F3 SUSD6 ABHD16A PACSIN2 MGAM RAB5C IL18R1 PPP1R15A CACUL1 CCND3 SAMD8 SEMA4A NFKBIZ CASS4 WWP2 SPI1 SLC44A2 KLHL2 BIN3 MCEMP1 ITPK1 TXN ACTN1 PLEKHM3 SOD2 LRRC4 CAMKK2 PLEKHO2 ITGAX SDF2 ITPRIP ARHGAP19 RAB3D ASPH CREBBP ICAM1 VMP1 CR1 CDK14 SLC22A15 HSDL2 IMPDH1 PRR13 ERGIC1 TSEN34 HYCC2 LRRK1 HCAR2 ACVR1B CEP63 RHOB TMEM71 MED13L LILRA5 SBNO2 RILPL2 TIMP2 NCF1 ITGAM HSPA1A TBC1D14 BTN2A1 STX11 PPP1R3B STK40 DOCK5 FKBP5 ATP11A DNAJC5 ACRBP RGL2 DIP2B PELO TMEM120A DGAT1 HCK PCNX1 THEMIS2 ST6GALNAC2 TMCC1 SVIL OAZ2 MBD6 NHSL2 SOS2 PNPLA1 TOM1 GPAT3 SLC11A1 DNAJB6 DHRS12 ZBTB18 DENND10 EEPD1 HK2 LRP10 TPD52L2 CFLAR SH2D3C ECE1 SIPA1L2 MEFV IRAG1 CHD7 PSTPIP1 MAPK13 UBXN2B PIK3R5 SPAG9 CYSTM1 TRIM8 SLC43A2 QPCT STRADA SDCBP RAF1 TGFA TNFRSF9 SIPA1L1 PHC2 SH3BP2 ZFP36L1 NFAM1 DPY19L3 TPCN2 KCNJ15 BAZ2B CEACAM4 CCDC71L STXBP5 PGS1 CREB5 IL17RA PLB1 TBC1D2 ZFYVE16 RNF24 SLC15A4 GYG1 HSPA6 CD55 CAMK2G NEDD9 MCTP2 XPO6 GMPR2 CEACAM3 B4GALT5 PADI4 TRAPPC14 PSTPIP2 INKA2 BASP1 KRT23 S100A11 HEBP2 TRIOBP ADGRE3 PLAUR PGM1 MYADM TIRAP CSGALNACT2 TYK2 MAP3K3 LIN7A FAM120AOS SNX27 LIPN CUX1 CHSY1 OTUD5 ANKS1A AQP9 GABARAPL1 SMAP2 CD58 PHF21A STS TMEM272 DNTTIP1 LASP1 CEBPB F5 NFIL3 KLF7 TMEM260 CSTA DGKG CTDSP2 IL4R STXBP2 LAT2 TLR4 MANSC1 DAPK2 SAP30 SSH2 RTN3 FRAT1 SNX18 CMTM2 IFT20 IL18RAP TLR1 SLC36A1 ZFAND3 SIRPD RAB33B FCAR RGS2 CRK DVL3 PPP1R18 TET3 BORCS8 SLC2A3 CKLF STAT6 ZNF592 WBP1L PHTF1 SHKBP1 MAP4K4 PDLIM7 TSHZ3 DSC2 SLC12A6 ARAP3 TRIB1 NOL12 SLCO3A1 SERPINB1 DYSF RAB32 PTK2B RNF122 NQO2 RNF19B RAP1GAP2 TNFRSF10C KCNE3 S100A8 SLC9D1 ENTPD1 BCL2A1 ARHGEF11 STX3 ALOX5 PFKFB3 FAM174A SIPA1 ZNF319 LAMTOR4 IKBIP ELAPOR1 C7orf25 IGF2R RPS6KA1 WWC3 MAPK14 IL1R1 TNFRSF1A LIMK2 AKIRIN2 GLT1D1 RBP7 TECPR2 EIF4E3 UBALD2 JPT1 CXCL16 RGS14 GRAMD1A ALOX5AP SLC40A1 NUMB HK3 RERE NLRC4 MCTP1 MGST2 TADA2B CHI3L1 MSRB2 UBE2D1 DEDD2 SELPLG GPR141 ASPRV1 NSFL1C CHMP2A AGTRAP RASSF3 HCAR3 ZNF641 KMT2D LPGAT1 C1RL APOBR B3GNT5 SH3GLB1 ANXA11 ABCG1 RELL1 DEF8 ADGRE2 SULT1B1 CHST11 SBF2 NFYC NIT1 S100P MTARC1 ERN1 ARL11 LRRFIP2 AMPD3 ST3GAL2 HMGB2 FAR2 CCDC125 SLC26A8 HAL MARK2 SLC25A44 CDKL5 FCGR2A TMEM154 TLR2 EXOC6 LETM2 CSF3R SLC67A2 LILRB2 ANXA3 ITPRID2 ADAM19 JDP2 RAB31 CSNK1A1L CANT1 RAPGEF2 CPD FOSL2 YIPF1 LRRC57 PSD4 TBL1X TM6SF1 IL13RA1 MVP P2RX1 SIRPB2 PFKFB2 MPZL1 IRAK3 RSPH3 MSRB1 IMPA2 DHRS13 PLAGL1 G6PD ARAP1 SLC8A1 KIAA0825 TBXAS1 NHS TLR5 CD300A AGO4 SKAP2 ORAI3 LST1 IL10RB FAS TUT7 KBTBD7 MIDN SRPK1 NAIP SLC9A1 JAK3 CPPED1 STX10 JAML RBM47 SNX10 FAM168A AGAP2 EFHD2 UBE2W TRPM6 WAS DGAT2 SIRPB1 PHF20L1 CPEB2 SLC2A14 ZNF354A NDEL1 CSNK1D MGRN1 TMEM170B MPPE1 ARHGAP26 NBEAL2 RRP12 IRS2 SIGLEC7 UNC13D STEAP4 TFE3 PRR14 ELL FOS PELI2 MMP9 PADI2 SNX11 CHST15 HAUS4 MAU2 PPM1M CMTM1 SAMSN1 EPHB1 GK3 TMEM45B FES KDM6B VSIR CCNJL MAPK3 CXCL1 F2RL1 LMTK2 CASC3 CARS2 IP6K1 MAPKAPK2 FGR C5AR1 WLS S100A12 MSL1 CASP5 CXCR2 ARL8A NINJ1 ATXN1 CDC42EP3 ALPK1 QSOX1 PLOD1 RRAGD NDST1 ZBTB34 TUBA1A TREM1 PELI1 PXN SLC6A6 FAM53C HLX PLEKHM1 CYBRD1 STAT3 CSGALNACT1 C3orf62 BRI3 ARHGAP24 LSP1 SECTM1 ITGA5 TMEM185B PGD IFNGR2 IFITM2 BICD2 LIN37 TALDO1 DGCR2 WDFY4 UBE2R2 RCBTB2 NEK6 CPEB4 PHF12 ACSS2 LILRA6 NIBAN1 APBB1IP CLEC4E MXD1 HRH2 TMEM164 ALPL S100A9 KCNJ2 BST1 ZBED11 CCPG1 NARF
Column: jciinsight-5-140380-s227.xlsx-Supp_Table_8-ILL2_Granulocytes
Caption: Supplemental Tables 1-22

Genes (541): EXT1 LCP2 SYNJ1 NIN KPNA1 GALNT7 HIVEP1 SLCO4C1 IFNAR1 ABR ITM2B IRAK4 DEDD GMFG LRPAP1 MANBA PPP1R10 PPM1D GALC ZMIZ1 KDM5B CCDC28A PPP4R2 AVL9 DEF6 NECAP1 RAB18 APH1B CD53 CCDC146 FBXO11 ANP32A ADAM9 TGFBR2 ZNF217 TATDN3 MNDA MOSPD2 SULF2 PGM2 MAPK1 LCP1 MAP3K2 MAP3K8 GIT2 CRLF3 MICU1 DICER1 NAB1 LMBRD1 PRKACA GLA DYNC1LI1 PIAS1 APC SLC71A2 TGFBR1 OSBPL8 FCGR2B RBPJ HECA RAD23B DCP2 CLEC4A AKAP13 NOTCH2 GBE1 PRCP XRCC4 NFYA TYROBP MCL1 SNRK MTMR10 C19orf38 AMD1 ABHD2 NBR1 BLTP1 CARS1 TAF7 FBXO38 DPH3 TRIQK CALM2 CDK19 ZNF487 ZNF106 PARP8 MPP7 ABHD13 NRDC SMURF1 LIG4 TBC1D1 RFC2 POLB GNA13 TXNIP CDS2 TAGAP TBK1 ELOVL5 BMAL1 MOB3A VRK3 SNAP23 ELMO1 WASHC4 RICTOR CLEC2B RNF130 INTS3 ARB2A RHOQ SPG21 DMXL2 STX6 AGFG1 SEMA4D SFT2D1 PPP1R15B RNF13 SLMAP DEGS1 ARFIP1 MBOAT1 RAP1A ZEB1 MTFMT ZMPSTE24 ARLN LACTB ZNF564 FTL CDADC1 PTPRJ IDS HCLS1 FCER1G UBE4B RNF169 MAP3K5 PPP1R21 ROCK1 DNAJC3 PAN3 HACD4 TAOK1 CYRIA PRDM1 RB1CC1 VCPIP1 YTHDF3 FLI1 COQ10B GLIPR1 FEZ2 TXNRD1 JKAMP NR3C1 TANK MAP2K4 ZNF429 ITSN2 NUP58 VAPA NEK7 PIGBOS1 ARHGAP25 RIT1 KIAA0319L ING4 GNAQ IVNS1ABP ARID4B FAM91A1 MEF2A MACROH2A1 ARL6IP6 WIPF1 PIK3CG WDR47 RUNDC1 GAPT ZNF397 CLEC7A PTTG1IP RLF VAV1 ZNF844 ATG3 EPG5 DDX59 PRKCB TP53INP1 CUL4B CIDEB WTAP TOR1AIP2 TAF12 ATP6V1A HSD17B11 PPP2R3C ACAP2 IST1 ARPC1A PCYT1A PJA2 SPAST MED12 RTN4 ACSL4 NUFIP2 PTPN12 ACSL3 TMEM167B HSBP1 FIG4 CHMP1B RAB7A RESF1 RAB1A TOP3A EXOC8 GLIPR2 PPM1B LAMTOR3 BOD1L1 SNX13 ATP6V0D1 GPR107 DOCK2 KIDINS220 N4BP1 CDK7 STAM2 ATP6V1C1 SCRN3 VAMP3 ST8SIA4 DAZAP2 BRWD3 KCMF1 SGMS2 SP3 USP3 BAZ1A EP300 CD46 EDEM2 CNPY3 ADPGK AFG2B CDC123 OSTM1 CIRSR PICALM MTMR6 LPCAT3 SHOC2 ARPC3 RNF111 EXOC1 STK4 ZNF267 SCYL3 DECR1 TMEM65 TSG101 MARCHF7 ARHGEF2 KLF6 CMTM6 CDC42SE1 STK38L IFNGR1 C2orf68 PNRC1 KLHL12 KMT2C LILRA1 SNTB2 H3-5 ZNF93 IRF2 PDE4B SP1 CLIP1 HLA-C STK17B ARPC5 QKI PPP4C ATP6V1E1 GSK3B SELL KAT6A LPP C1GALT1C1 TMX4 JMJD1C CCNG2 CEP170 ZNF350 ADAM17 GRB2 PDK3 KDM6A RAB5A ZC3H11A MYLIP MYO5A FHIP2A RNFT1 KDM1B HEATR5A HLA-B CAP1 RIPOR2 LBR DNM2 SYK BIN2 BID RAB2A FBXO33 LCOR PITPNA CEMIP2 STXBP3 LYN GALNT3 ATF6 SLK ANKRD13A NT5C2 NUP98 AOAH TMBIM4 KDM3B CCDC186 ZNF33A PLXDC2 GNAI3 TMEM59 SERINC1 CYB5R4 BCL10 DHRS7 SMG7 CYTIP RBMS1 BROX TMED8 B4GALT4 MLF2 JAK2 SAMTOR TMEM43 PPP2R5A CXCR4 ZNF148 BLTP3B FAR1 OSBPL11 CORO1C NUP50 GPR155 FAM120A QTMAN IGSF6 TGOLN2 TMEM165 RSBN1L EVI2A C16orf54 CBL CAPZA2 SORT1 NUDT5 GLRX PHF2 RABIF DGKD HIF1A RHOT1 EIF4G3 ATP6V0A1 CREBRF STRN CALCOCO2 GABARAP SMPDL3A BNIP2 MIER1 CAPZA1 ASB7 CHUK MARCHF5 ASAH1 STAG2 TACC1 TMPPE RBM23 ANTXR2 AKIRIN1 OS9 YIPF4 PPTC7 PECAM1 CWC25 RAC1 PKNOX1 AHCTF1 SGK1 ARFGAP3 IRAG2 EVI2B ATP6V1B2 RRM2B FCGR2C RAB27A B2M BICRAL PTBP3 PRKAR1A PPP3CA FKBP1A AREL1 HBP1 VAV3 RP2 ZSWIM6 NPEPPS ZNF143 CYBA RYBP FCGR3A SMCHD1 GOLM2 PIK3CB AKAP10 ARHGDIB OSTF1 RUNX2 MMADHC KDM2A ABI1 RABGEF1 MIA2 DOCK8 BAZ2A WAC ACP3 RGS18 CTSS GOLGA7 DYRK1A TDP2 H2AC15 IFNAR2 CCSAP IQGAP1 SAP30L BLOC1S2 GDI1 BCL2L11 PSEN1 ARPC2 ZNF652 PDPK1 MSL3 SYNE1 PLBD1 DRAM1 NCSTN CNEP1R1 JARID2 SERINC3 PTPRE MKLN1 FEM1C TIPE2 AP3S1 MAN1A1 ATF7 UBOX5 ARRDC3 SUPT4H1 PLEK ERI1 ANKHD1-EIF4EBP3 KBTBD2 TLE4 TMEM33 ARID4A PPP1R12A EVI5 PXK SLC16A6 FYB1 BBIP1 HIPK3 PRMT5 SUPT20H MFSD1 HMGCR PARP4 H3-3B APAF1 RLIM ZNF486 PAK2 BKGD CAB39 RC3H1 CERT1 ERLIN1 ROCK2 INPP5D IDI1 UPF1 NCOA6 OSBPL1A PTPN6 INTS6 ATP11B DPYD PIGX LAMP2 DDX3X NFE2L2 SPOPL DUSP22 RNF141 OGFRL1 RNF145 BACH1 MDM2 HLA-E
Column: jciinsight-5-140380-s227.xlsx-Supp_Table_8-ILL2_Myeloid
Caption: Supplemental Tables 1-22

Genes (153): SPARC SLC6A4 MYLK TLN1 GP1BA LAPTM4B ST7 PRUNE1 AQP10 SH3BGRL2 PF4V1 PARVB CXCL5 TSPAN33 AKAP19 ESAM CD9 PPBP LEPROT PLA2G12A RAB6B PTGS1 GRAP2 VCL RAB37 TMEM185A ARHGAP18 TGFB1I1 MEIS1 SELP CDK2AP1 TWSG1 MCUR1 ITGB5 FERMT3 RSU1 ITGB3 SSX2IP C1orf198 OST4 TSPAN18 ARHGAP6 CTSA GGTA1 ABCC3 SAV1 CAVIN2 CABP5 H3C10 VIL1 CD226 TMBIM1 GFI1B F13A1 MYL9 ZNF185 TUBA1C SIAE GNAO1 ENDOD1 LY6G5C MGLL APP ALOX12 JAM3 MPIG6B PRKAR2B GNAZ F2R PF4 LGALSL FHL1 BEND2 SDC4 DNM3 MTFR1L GUCY1B1 GP9 AGPAT1 TSC22D1 H2BC12 DAB2 SNN THBS1 RHOBTB1 GNG11 SLC24A3 MAX TMEM40 TTC7B ITGA2B CYB5R1 TREML1 TUBB1 LIMS1 BMP6 PGRMC1 ABLIM3 USP31 ARHGAP21 PTK2 MPL NRGN GUCY1A1 STON2 CTTN EHD3 ANO6 ENKUR MGAT4B CLEC1B LY6G6F TUBA8 IGF2BP3 INAFM2 PDGFA CLCN3 LAMTOR1 SMIM3 RUFY1 TAGLN2 PCSK6 CDKN1A CMTM5 SPX TSPAN9 ASAP2 CTDSPL AIG1 CLU LTBP1 MFAP3L NEXN ZC3HAV1L PDLIM1 TPM4 RAB27B TUBA4A GP6 RBPMS2 GSTO1 MMD RAB4A MTURN PCYT1B CMIP CD151 ANKRD28 TDRP TJP2 PDE5A ELOVL7 CDC14B
Column: jciinsight-5-140380-s227.xlsx-Supp_Table_8-ILL2_Platelets
Caption: Supplemental Tables 1-22

Genes (560): ZDHHC3 GBGT1 GYPE SELENBP1 SEC14L4 AIDA PIK3R2 TBC1D22B MIMS2 SH3BGRL3 ALAD RETREG2 YBX3 BSDC1 GKAP1 C9orf40 STX18 LEPR NTAN1 TRIM58 FOXJ2 CCS GABARAPL2 TPM1 CIZ1 DNAJB4 CPOX FBXO7 TMCC2 GLRX5 KEL AKAP7 SKA3 SPSB3 ZFAND4 RILP VTI1B ADD2 KIF14 CCDC15 POLL RGS10 RUNDC3A OPTN ST13 TFDP1 BBOF1 ZER1 WASF2 TRAPPC5 CTSB FBXO30 SIAH2 IGF2BP2 TMEM183A SH3GLB2 SNX3 TCP11L2 BMP2K ATOSB SRXN1 GUK1 FUZ ADD1 NAP1L4 BCL2L13 SRSF8 ERMAP SSBP3 TSPAN7 BLOC1S6 GID4 UBE2E3 AP2M1 UBAC1 GYPB HPS1 MED16 RSRC1 TCEANC ANP32B BLVRB PRR5 COA8 MCOLN1 PAGE2B DPM2 TRIP12 TRAK2 BCL2L1 RCL1 WDR45 EIF1 INPP5K PRDX5 RHD PCTP CA1 HEXIM1 ILKAP UBXN2A TPRG1L FOXO3 APLF HBQ1 SOX6 SHARPIN TAB3 C9orf78 H1-0 CAPN5 PDCD10 FAM117A NCOA4 TFDP3 OR2W3 STK11 YPEL2 MARCHF8 SLC25A51 SUDS3 ARL4A PSME4 MPC2 UBA52 ATP5F1E ARF1 NFIX GATA1 GPS2 TOP1 XPO7 BAG6 PCMTD2 XK CRAT DPCD ZMAT2 RAB11B AK1 PLVAP IFIT1B RAP1GAP MLXIP STOM TCF3 UBE2H JAZF1 ASCC2 LHPP RBX1 PRDX6 GCLM VCF2 UBXN6 GSPT1 THOC7 PHLPP2 RPS12 ST6GALNAC4 METTL9 ARL6IP1 TBC1D17 ABCC4 SRRD PPDPF CDIPT SVBP RHBDD1 UBE2B CISD2 HDGF UBAP1 BRD4 SLC4A1 ALAS2 TUBB2A NFE2 STAU1 PINK1 SLC14A1 RGCC RBM38 SESN3 PKP4 FBXO9 GMPR ATG14 PHOSPHO1 MAP2K3 BNIP3L TESC UBN2 RANBP9 PIP5K1B CYB5A ZNF23 LPIN2 TXNDC16 AGAP4 GRINA ISCU RXRA BSG MXD4 STMP1 PITHD1 NFIA FOXO3B UROS NEDD4L SLC25A39 H2BC26 SPECC1 AHSP ARG2 PABIR1 GAB1 HIPK1 SH3GL1 MINPP1 CDC34 AP2A1 POC1B SLC18B1 PPME1 RAB2B PRDX2 UBE2F USP12 RANBP10 TFRC PIP4K2A TNIP1 CHP1 GPR146 SPTB RAB3IP PRPSAP2 POLR1D DMTN SPTA1 PPP6R1 PLCL2 TTPAL MFSD2B WDR26 TLCD4 FRMD4A TMOD1 PNP CREG1 RAD23A RNF10 TERF2IP HAGH CSPP1 GPX1 C1orf116 SLC2A1 ATP1B2 LNX2 FURIN HECTD4 GID8 AP3S2 CNPPD1 DAP HBD NPRL3 RAB6A HBA1 KLF3 SLC25A37 NEK1 YIPF6 UBE2V1 AURKA MBOAT2 FZR1 CDKL1 NUCB1 PCMTD1 E2F2 TNS1 ENTPD5 SLC6A8 KLHDC2 CLEC16A FLACC1 GDE1 GFUS DCUN1D4 TRIM23 SNCA PPM1A HBM ZFYVE1 GPSM2 SLC38A5 PPP3R1 DCTN4 LCN2 WIPI2 ZNF778 NSUN3 ANKH WDR20 GLUL QSOX2 TFDP2 ATP6V0C CDKN2D RCOR3 KANK2 CDK8 ATP6V1D SUCO GUCD1 MBNL3 AP2B1 RGS6 RAB5B SEC62 MARCHF6 KDM7A GSPT2 CMAS PDZK1IP1 TBC1D31 BIRC2 CRTC2 TBPL1 MOB1B MAP2K7 KAT2B DENND4A MOB2 CCDC14 CA2 TUBB4B PBX1 MARK3 WDTC1 PGM2L1 MICAL2 MMP24OS CUL4A RNF123 GNAS COX6B1 DCAF11 IFT122 RAB6D GALNT10 CLK3 SWT1 PCBP2 UBQLN1 HK1 ADIPOR1 STRADB DCAF10 CARHSP1 ZFAND6 BABAM1 COPS3 PDHX NATD1 IFT52 ELOC TGM2 CTSE TENT5C ITSN1 DCAF12 MOSPD1 CAT UBALD1 HEMGN EPB41 FAXDC2 ELOF1 DCUN1D1 CDC27 ANK1 H2AJ VCF1 MAP4K5 SLC7A5 GSK3A DMAC2L EIF2AK1 CASTOR2 DYRK3 OAZ1 FAM20B ZBTB44 RHAG TMEM63B TBL1XR1 CCNI KIAA1586 TANGO2 TRIM10 NEIL3 DNAJB2 E2F4 RPIA RMND5A DNAJA4 KLF1 MARCHF3 WBP2 LRRC8A FECH DDI2 AMFR SLC43A1 POLE2 BRIP1 MYL6 FBXL4 MED25 R3HDM4 UBE2M SLC48A1 POLR3G ZNF346 ARHGEF12 FKBP1B EMC3 ALDH5A1 GYPC RIOK3 STIL MYG1 RWDD3 MKRN1 UBL7 MAF1 LIN9 PCGF5 CDYL JUND HMBS TPGS2 FGFR1OP2 ABCG2 CCNDBP1 LYL1 DESI1 CHID1 SELENOK TAL1 FUNDC2 STRAP GCLC DNAJC6 WNK1 HBA2 MAP1LC3B TBC1D25 SLFN14 STRN3 PPP2R5B PA2G4 GNA12 MARF1 SKP1 ANKRD9 FEM1A SMIM24 FAHD1 HSF5 RNF11 SMOX CCDC18 LGALS3 ACSL6 CLIC2 STXBP1 RNF175 CR1L ABCB10 NINJ2 REXO2 FIS1 RNASEK PHF7 CDH1 GADD45A TMEM86B FKBP8 VRK1 SLC25A38 MXI1 HBG1 YPEL3 VPS28 RNF14 PSMF1 EIF1B PIM1 PCBP1 MAP1LC3B2 MYL4 UBE2O TBCEL BPGM TSPAN5 UBE3B WIPI1 UBB CYB5R3 RMC1 GYPA ZFYVE21 PNPLA2 BAG1 ACP1 RNF187 EPB42 CARM1 ZRANB1 ODC1 TLCD4-RWDD3 TEX2 MARCHF2 SFRP2 CAPRIN2 RALBP1 THEM5 BTF3 PLEK2 FOXO4 DCAF6 ATG9A MAN2A2 SLC6A9 ATAD5 AGO2 CDC42BPA SLC1A5 PPP1CB NME4 YOD1 CHPT1 YY1AP1 ISCA1 SP2 FCHO2 B4GALT3 OSBP2 MFN2 ZDHHC2 MPP1 FLVCR1 FNBP1L TCEA1
Column: jciinsight-5-140380-s227.xlsx-Supp_Table_8-ILL2_Erythrocytes
Caption: Supplemental Tables 1-22

Genes (1198): BBS2 ZNF717 CHCHD3 FAM3C DHRS3 RPL8 RAB40B PDE8B CYP4F22 ITGAE ZNF235 LPIN1 TIGD2 MXI1 AIDA ZNF165 CLINT1 SHARPIN VPREB3 TBCEL MYL4 AFMID POU2F2 DOCK10 CD79B KPNA3 ITGB1BP1 TNF GYPA HK1 H2BC11 ZDHHC1 TUBB4B LAX1 RNF115 BMP2K TFB2M MGST3 NAP1L1 RNASE2 NDUFS8 AIG1 SYT15 FECH ANP32B SH3BGRL ST6GALNAC4 SLC25A37 ANKH NAA15 ECPAS PRP4K METTL22 ZFP69 WDSUB1 PIP4K2A PLAC8 NAV1 KLF12 SMARCC2 PDP2 CYP2R1 MTPN KLF11 CAMK2D L1TD1 LNPEP DNAJC5G AMDHD1 HMOX1 TSPAN5 CCSER2 PEDS1-UBE2V1 KAT2B RDH14 HACL1 UBE2H UPK3B PDCD10 PATJ CYSLTR2 TREML1 POFUT1 SLC4A1 MFN2 RECQL PTPA METTL5 DNAJB2 ATOSB VDAC3 PLEK2 FLCN ING5 NT5DC1 ECD MACIR TMEM14C HBD MAFB TIMM23B CCNI CYB5A PAXBP1 ANGEL2 LSS DHX32 TMEM39B CTSB SLC37A4 CHMP6 MRPL50 CA1 EIF3D GPX1 ARL4A NPRL3 GMPS RPP21 SEC62 GOLIM4 SUSD1 FZD3 ARG2 CDKN1C DCXR NDUFAF5 SNX5 PCTP ELOB PCBP2 PLVAP METTL3 PABPC3 WDR37 UBE2O NREP BIRC2 CCDC92 KCTD12 SSBP2 MPP1 MATCAP1 AP3M2 SLC18B1 USP14 THEM5 TSPY3 SLC25A46 DLC1 TTC14 TSPAN32 PDK4 AK1 TNFSF4 CABP5 ARID5B FEM1A EIF1B RAB2B FAN1 OSBPL7 RUNDC3A GPR55 NPEPPS HBQ1 SSBP4 AKAP8 NUCB1 POPDC1 UBB HES4 RABGAP1L TCTN3 NEMP1 EPB42 SYT17 WIPI2 CLEC2D NEK11 SEC14L1 TBC1D8 LYL1 AGPAT3 PSME4 ITM2A VARS1 ATP5F1E POC1B ZNF318 MPPED1 ATG14 MYOF PRDX1 TRMT13 CRAT ACSF3 RMDN3 CMBL MIMS2 DVL1 SLC2A8 LRRC8A PRDX2 CNOT4 STK39 GDE1 BTG3 CLCN5 MTR RBX1 MED25 ZFP37 RAD23A LDOC1 SMC4 THYN1 BBLN UBE3B CDKN2D ZDHHC20 MICAL2 NAPSA JAZF1 VDAC1 FKBP8 MYOM2 RBM41 FCRL3 FAM234A RGCC SETD6 ANKRD10 BCL11A FIS1 GFI1B NUP88 TMEM40 YPEL2 SPN PGM3 LTV1 ABCC6 S100A10 DDB1 PHLPP2 YPEL3 EIF2S3 ZNF23 EPB41 TPP2 XPNPEP1 C9orf78 ATP6V0C ACOT7 RAPGEF6 ADIPOR1 H1-0 MTBP GTPBP4 ACSL6 CTSL PPHLN1 STRADB ZNF174 MTSS1 CCNDBP1 NCOA3 KBTBD8 KIFC2 SOX6 ERCC5 NDUFAF3 NEK4 YBX3 FBXO7 CDC42BPA RAMP3 PIM1 NME4 FAHD1 PFDN1 PSMF1 ZNF644 RRAGA DYNLT3 ZRANB1 SLC1A5 SND1 LARGE1 FOXO3 ASCC3 EIF4EBP2 CDH1 RHAG VPS13A XK KIFAP3 BPGM GNAS ARMH3 CMTM5 RANBP10 ASXL1 CD1E GCLC COX20 SNX3 DAP HLCS SLC35E1 NUCLEOLIN E2F4 TCP1 MOB4 CUL4A RPS26 LRP11 GPX4 GYPB HEPACAM2 PIK3R3 PWWP2B SIGMAR1 SH2D1B BAG1 OR1S2 CHRAC1 ATP6V1D HIP1R CARHSP1 SPRYD7 AP2M1 SMAD3 ANAPC4 SRSF8 FAM86B1 RGS3 CASP7 NUP98 PTGER2 PARP15 USP12 ZBED5 OBI1 RIDA SH3GLB2 RNF212 DIPK1B TRIM10 NAA30 NOL11 ZBTB25 CD83 MTRR AGL FAM110A AGO2 ITGB7 HMBS TFRC TCEAL1 TBC1D22B PDCL3 ABCC3 WRN FAM20B SLC25A42 PHLDA1 SCYL2 FGFRL1 ABCB7 DAB2 STIM2 SF1 CCT3 LAMC1 KDSR CCL4L1 GABARAPL2 IARS1 SLA2 KIAA1191 MAF1 PCMTD2 RAB6A QSOX2 CTNNAL1 EIF3J KLF3 CNPPD1 ITGB1 PRR5 ZFR IER5 H2BC26 LIAT1 AMMECR1 BSG IPO9 ZNRD2 TRIP12 STOML2 ZNF529 ZZZ3 GNA12 SLC25A43 RSU1 PUM3 BNIP3L HACD3 MACO1 SPRED1 RPL3L UBL7 TBC1D4 UFSP2 HBM SLC7A5 GMPR KLF1 ZNF706 TSPYL1 DPM2 RAD54L DACT1 PTPRN FER1L5 BRAF DPCD FZD5 ANKRD9 PSG4 HECTD1 RMND5A CTSE CREG1 SSBP3 RIOK3 ICAM4 ZNF653 RETREG3 CHD2 CNTNAP3B RNF215 KLC1 CDC34 ISCA1 HLA-DOA IAH1 TMEM204 UBFD1 DMTF1 EPHA4 ACP1 SELENBP1 RFC4 CCDC66 PGM2L1 TNRC6A IMMT CEP290 BLVRB RALGPS1 ZNF558 BRD4 RAB3IP TMEM14B GGACT NUP85 C6orf62 ZFAND5 CXCL5 INPP4B MED24 MRPL14 PM20D1 ITGB5 ZNF550 SLC26A6 DNAJB14 UBE2D3 PFDN5 C1orf116 C1orf174 LRPPRC ST3GAL5 PTPN4 ADD1 EIF3B NDUFS3 AFAP1L2 INF2 SRP9 PBX1 TTF2 FBXO9 LARP1B MMD PPOX IKZF3 SPC25 BTF3 DIS3L PTER PITPNC1 CD19 ACTR5 MYLK CCDC124 RILP POLR3GL PIP5K1B TANGO2 RIPOR3 IDNK KCTD9 VPS36 RBBP8 BARD1 SUSD2 STEAP3 TUBB1 CAVIN2 CDKL1 FURIN NUDT4B BMP6 HDGF LAIR2 MARF1 LRRC75A ECI1 PDHX TCHP ZNF621 FBLN5 MTX2 CDK8 ALDH5A1 LDHA SLC2A6 METRNL RFTN1 MPL CYP2U1 FAXDC2 UBXN6 UNC45A HPS1 DYNC2LI1 BTN2A2 GPR146 CSNK2A1 STOM NUDT1 PRICKLE4 AKR1B1 FHL2 CAST JUND RHOF BCL2L1 CLIC2 TOMM6 RAB10 EVPL CDKN2C REXO2 GPHRB GRINA TCF3 CCL28 CD96 RFX3 CD34 GET1 MYG1 GSTA5 KCNMB4 TCP11L2 GDPD5 ZFP90 CENPV ARB2A FAM117B OPTN NAE1 HDAC6 RNF14 CD79A SPTB AP2B1 SPOCD1 SESN3 MIS18BP1 NEBL KLRC1 ST6GAL1 GNB5 HECTD4 PDZK1IP1 MS4A14 RPP25 ALG6 YPEL4 SOD1 POLR1C CKS1B HRK SH2D1A NDUFV2 RIC8B SOCS4 EBF1 LILRB2 SAMD1 NAPA SIAH2 ZNF331 BROX ZDHHC23 STK16 IKBKE NCAPD2 DCAF6 ERO1B NFATC1 CDCA7L UBAC1 ZNF80 ANK1 SLC39A3 PBDC1 ATP2B4 TMPRSS13 TRIM58 TENT5C GLUL NUP160 UBE2E3 PRDX4 ALAS2 HBZ TLK1 ADA RPL38 STRAP UBAP2L AK3 GSPT1 MGAT4B CETN2 SETDB2 SLC38A1 ZBTB44 ANXA1 UBALD1 CCDC117 ELOF1 TYW2 SPOP ASCC2 DCK YIPF6 KRIT1 CCNG1 PEX14 SLC25A25 APOBEC3F NFXL1 UPF3A CEP41 AP2S1 SLC6A8 E2F2 OGDH BOLA3 TSPAN7 FNBP1L HSPA4 LDAH HEMGN SLC17A9 ABCC4 RGS10 PCSK1N BIVM NFKBIZ SLC2A1 TRNP1 TECPR1 NFATC3 CXCR5 TSG101 PKM ODC1 NUCKS1 MCOLN1 MKRN1 SEH1L STAU1 TMEM183A NLRC3 BATF3 VRK1 IGF2BP2 GATA1 FETUB LANCL1 TFDP1 DENND1A DDI2 DENND4A POLR3A GYPE EHHADH SLC25A38 PLPP5 ZMAT2 BBOF1 RFESD PSMD10 MED16 SP4 PURA GID8 NTAN1 NACA ST3GAL1 NEIL2 C11orf58 DHX29 MRPL1 ILF3 DUSP12 ERAL1 B4GALT3 HAGH NSL1 PLEKHB2 LNX2 RNF11 MEF2C LGALS3 RAB3IL1 CHURC1 ZNF626 JAM3 TMEM209 TIMM23 GCSAM NICN1 SRRD EIPR1 TRAK2 LARP7 ZNF410 CCL3L1 PA2G4 CNST CKAP2 RPS11 TNNC2 FAM89A PCSK7 PPME1 PRRG4 H2AJ BEX3 ADGRE1 SH3BGRL3 TRAK1 C14orf132 NMT2 WBP2 DMTN IFT27 CMC2 AFF3 FCGBP LIAS C1QTNF1 GLRX5 C11orf21 SYTL2 RAP2B SQLE CEP15 CISD2 ZNF296 RETREG2 CEP83 WNK1 RNF187 TRAPPC5 AARS1 NFIX PRMT2 RHCE NAP1L4 NFIA DNAJC15 FOXO4 POLR3E JAK3 CRBN MRPL18 SMYD2 DDHD2 LEPR UROD GNL3 RSRC1 KRI1 ZNF565 TAB3 ALKBH5 CDC16 CCL3L3 MCM6 GPR183 CALR ACP5 EIF2AK1 PPP6R1 RYK PPP3R1 LEFTY2 KIAA0930 TMCC2 ADCY3 GCAT TMEM86B MFHAS1 FCF1 PUS3 NCOR2 SLC14A1 SELENOK OSBP2 SERF2 PITHD1 MAP4K5 HYAL3 RADX CHD8 VMA22 NCKAP5 SFTPD NEMF NT5E NDUFAF6 RPIA IL2RA RALGDS ZNF268 ZBTB14 TBPL1 ECSIT ATP1B2 CRIP1 GTF2H3 NATD1 KRT1 TLCD4 IFT52 RAP2A SHISA4 USP7 ZER1 MAML2 ALDH6A1 FSAF1 GNPTAB GSTZ1 PPP2R5B IL12RB1 KIF2A SPG11 SMG7 LRIF1 CASP2 KLHL5 PCBP4 METTL18 LMNA CIITA NAA35 ZNF566 SLC25A36 GALNT10 SEC23IP ADORA1 ZNF22 RBM45 DSTYK ANKRA2 OPA1 RMC1 BIRC3 FNBP4 WRNIP1 PIGA E2F5 SPECC1 LINS1 VPS50 KPNA6 ATP6V0E2 TMEM116 RSPH10B WDR48 RNASE3 SLC4A7 ST6GALNAC6 LLGL2 MXRA7 IL32 RNF123 RBM38 INPP5K MBNL1 R3HDM4 STAP1 RPL36A RASGRP3 ATL2 AGFG1 TMEM63B DUSP5 SNRNP25 CEP20 CLCN3 MBP EXOSC9 RBM11 MFSD8 STXBP2 ARL6IP1 MRPS21 CLCF1 NAPG VCF1 ZFAND1 DHX40 NRP1 IQGAP3 ING2 AGPAT4 POLR1D HPRT1 CRYBB2 ISCU BCL2L13 PTPN13 DUSP22 GCLM RRAS TMEM101 CHPT1 TFDP2 TBC1D15 ANKRD13C GSTM3 SLC6A9 AGPAT5 SOCS2 RCCD1 HLA-DPB1 MAF GUCD1 CDK6 DIP2A SLC50A1 WDR45 ABTB2 LRBA PLPP1 ACTL6A BABAM1 PSMD14 BLOC1S6 SPMIP2 LIPC PNPLA2 DAAM1 AP2A1 TM7SF2 PIK3C2A CYB5R3 CD1B SERPINE2 TIMP1 LLGL1 TMEM9B TTL ODAD4 VAT1 PIK3R1 TPGS2 CARM1 COMMD7 GTF3A IGFBP4 PQBP1 ACTR8 GOLPH3L ALMS1 NCBP1 KLF4 SLBP USH1G AKT3 RHD ST13 OR2T11 FCRL5 CDIPT DYNLL1 GFUS PPP2R5E GUCY1A1 PLPP6 IFIT1B SPTA1 SMARCE1 HTR3A ARL6IP4 ARHGEF12 IFT38 WDR12 POMC POU2AF1 CCR4 NGRN TMEM107 UBQLN1 SNCA CSNK2A3 OXR1 C9orf40 FASTK SETBP1 C1QBP COXFA4L3 AHSP PCM1 LYPD6B OR2W3 ITIH1 CDKN1A NSUN3 ME3 HMGN1 RNF10 TOP1MT CHORDC1 TCF12 DDX17 MAP3K8 PCGF5 PAG1 SLC38A5 EAF2 SERPINI1 ANKRD28 RHOC ALG11 GZMM AMFR CKB TRIP13 POGZ CCT8 SENP7 ZNF30 KANK2 BAG6 SFRP2 TRPV2 INVS P2RX5 TAMM41 PPM1A MAP2K3 SOS1 KLHL20 SPARC TPST2 IRX3 DMRTB1 ATP23 FAM3A GID4 PAICS ADSS1 SMOX PLAGL2 H2AC11 FOXD2 UCP2 IQCK TRIM23 TDP1 CDC40 KIR2DS3 DLGAP5 MTURN CDK12 KLC3 FGF9 FSIP1 SNU13 PF4V1 SKP1 FOXJ2 MINPP1 CCDC138 APOO RUMY4 VPS13B HS3ST3A1 GUK1 DCAF12 MRPS16 ABCB10 ARL14EP TSPYL5 ESPN NCKAP1 PROSER1 HEATR6 RMI2 RHBDD1 IFI27 CLYBL SWAP70 LFNG CD44 NAT14 CMAS LEPROT POLR3C XPO7 DCUN1D1 ATG9A FAM117A CBX6 GPR18 RC3H2 YBX1 NBL1 PTPRK PCNX4 PEDS1 FOXP1 TMEM245 UCKL1 ANAPC1 EIF5 GAS2L2 LYPD2 MPC2 SYVN1 ZNF573 FKBP1B CLK3 TUBGCP6 MBNL3 ANO9 TXNRD2 DNAJA4 TMOD1 GNLY TUBG1 EPHB6 PLA2G4C TNS1 YOD1 NRAS SEC22C PIK3R2 WDR26 FBXW8 ACOT1 PPP3CB EEIG1 DYRK3 ACYP1 DGKD SLC15A2 MS4A7 RNF182 TUBB2A RNF34 SHC1 RNF19A
Column: jciinsight-5-140380-s227.xlsx-Supp_Table_9-Supplemental_Table_9_Limma_DE_Analysis_of_HC_AA_to_EA
Caption: Supplemental Tables 1-22

Paper: PMC7455079 (part 5 of 7)
